Paper: PMC9297641 (part 62 of 92)
Source: Rummagene, which extracts columns of genes from supplementary tables. Genes are given as human symbols even where the study used another organism, and not in the table's order.

Column: 12920_2022_1306_MOESM3_ESM.xlsx-GO_gene_sets_used_in_the_GSEA-Unnamed_165
Caption: Additional file 3. GO and KEGG gene sets used in the GSEA
Genes (795): INSR, PKP2, PARP10, SLC29A3, ECE1, OR9G9, RAI1, APC, NOX4, LRP5, P2RX1, OR4C45, C1QBP, USH2A, PTPRO, SNCA, TBL1XR1, SCNN1B, GDAP1, USP44, AQP2, IL12RB1, TAF13, VPS11, AFG3L2, AURKAIP1, NDUFA7, PSMD13, XBP1, LCAT, ISG15, ZP1, ATP7B, BAG3, NR2E1, SLIT2, DGKE, GLYCTK, KCNA1, GPR15LG, LAIR1, WDFY3, DDOST, RYR1, UBN1, ABCC11, LHX1, ESAM, NUDT15, STAR, GFRA3, ZP3, THBS1, PREX1, OTUB2, XPA, MYH9, KRT6A, MAPK9, EZH2, VEGFA, ACP5, RNF146, SESN2, GTF2E2, MUS81, PRKAR1A, POLR2C, MTAP, ABCD1, POLR3A, CLCN4, SAMHD1, CDK5RAP3, ST6GALNAC6, XRCC5, FLI1, ACY1, FOXE3, FBP1, DVL1, ZC3H12A, IGFBPL1, EPB41L1, SUPT3H, RAB14, ZNF304, RNF168, UBB, RAC1, RPS10, SLC5A3, G3BP2, CDC40, PEAR1, PDGFRA, ATP1B3, TFAM, SNX6, STS, HSD17B4, ACADVL, SHC1, TGFBR2, IFNG, TP53BP1, HMOX1, ITPK1, PTPRC, C1GALT1C1, NDN, KCTD7, SMURF1, CARD9, CAMK4, CSNK1G1, EIF2AK4, PLEKHG4, SVIL, BCL6, CD58, RAB11B, ELAC2, CYB5A, SPTB, PKIA, NCK2, UBE2T, HK1, LYN, GTF2B, CD96, NHERF1, EIF2B5, SSU72, USP47, PKN2, FANCD2, CDKN2B, PUS3, HSP90B1, SOX4, PENK, TBX18, KCNAB2, ESPN, PDK2, P2RY1, EXOSC4, SDHD, STOX1, RAE1, SLC25A1, KCND1, PODXL, SPAST, CAMK2N1, TNFRSF1A, HCN4, RBM22, RPS6, HMGA2, MYO9A, TRPC5, CD34, RORA, BOK, TRAF5, B4GALT4, IFT172, RRAGC, OR1D2, TIAM1, PARL, FRMPD4, VILL, HMGCL, CRKL, MRPL12, RPS29, SERPIND1, SLC16A2, HPGD, SCNN1A, SASS6, YWHAE, TNXB, DUSP6, C1R, EGR2, PML, BGN, ITCH, HOXA2, PPP1R9B, DAG1, SMARCD1, ZFX, ALG14, VDAC1, EXOC1, SUZ12, JMJD1C, SNRPN, PBX1, MDH1, CALM3, KRT17, MRPL24, UBAP2L, LFNG, TESK1, NKX3-1, MTMR3, ITGA2, IL4R, AIP, DACT1, SEH1L, SYNJ1, HRAS, SNX25, TMBIM1, KCNK1, HCCS, STK11, TNFSF4, SLC4A4, ZNF462, VPS35, PNKP, CYP21A2, MCTP2, KIDINS220, GSN, GCC2, MAP2K7, COG8, MAPKAPK5, FRAS1, NCOA4, IARS2, MGAT5, ATRN, PIGO, ERCC2, TRIP11, ABCB11, ELOVL1, ORM1, LMOD3, PLCG1, NFKBIA, ZNF79, ALKBH7, SLC9A7, GTF2IRD1, ALDH6A1, TMEM38B, PLA2G6, HPRT1, MNDA, SLC45A3, CHMP2B, BAK1, MLLT10, COX4I2, HSF1, GIPC1, TGFBI, CCL4, CUL4B, GATA1, MMP3, APOA2, BBS4, MUC4, SH3BP5L, INPPL1, HMGB1, BBS2, DYNC2H1, CCND1, TRAPPC2, TSC1, COG1, SFTPC, SUPT6H, LZTFL1, ARF1, TNFRSF14, FAT4, ADAM15, THRA, STAT1, JPH3, RGS2, FZD9, MRPS11, PDE6H, HCFC1, BCHE, PIK3R1, SLC6A9, PSEN2, PKD2, DNM1L, PARK7, PIGK, ERCC6, GRIN2A, ATP6V0A2, PCDHB9, AKR1C3, GHRL, ZBTB7A, JAM3, CD86, ME2, SEMA4A, HLA-DRB4, STEAP1, PLAU, IL1RAPL1, SETDB2, KCNE1, HDAC4, ACTL6B, MYOD1, TEAD4, FADD, STAT3, PICK1, BAZ1B, ATP1A4, RAB33B, CXCR3, MAPK3, MAPRE2, CDC25B, WNT3, SEMA3F, CLCNKB, GATA4, CREBBP, TBC1D7, MYH3, ARG1, EFNB1, TPM3, DST, MEFV, GOPC, PPP3CA, CLEC7A, PIGL, STXBP1, INHBB, SNAP29, VDR, BSG, TRAT1, STEEP1, POLR2D, STX10, UBE3B, PSMB2, FOXP1, ABTB1, PLEKHM1, SLC39A10, SHH, CHD7, PLXNB1, NPC1, CD80, STAC, PAFAH1B1, NOL3, STAC3, VGLL4, TERF1, PFKM, PTPRK, ITGA1, POPDC2, YIF1B, IGFBP5, CRELD1, DUSP22, SRC, NUP98, BMP2, SPHK2, PIK3CD, LTF, IMPA2, PSMB10, TAF1C, UCN, DDX21, KCNMA1, TAF9, GTF2H5, LMNA, CD74, POLG, PIK3R2, HES6, NPY2R, MSH2, ADIPOQ, TGFB1, MEP1A, NPHP3, TRAF2, MAD2L2, TRPV2, APEX1, LBR, SCN3A, PTPRM, OPRM1, STMN1, NMB, VWA1, SLC15A1, ANAPC1, MAPK1, ITGB5, PDK1, NCF1, BTBD1, SCN10A, CXCR4, TFDP2, CYBB, FASLG, SPINT1, RANGAP1, GPR68, SDHB, KRTAP7-1, TTBK2, NSUN2, ITGB1, XYLT1, MAPT, RPL39, SSH1, UQCRC2, JAK3, PER2, SERPINE2, PLOD3, PSMD12, YWHAH, TRIP13, SRCAP, ITIH1, SFPQ, CCDC22, FTSJ1, TRIM28, LAMA2, MDM2, MBP, CACNA2D4, ITGAV, NF1, CTDP1, ATP2B1, BMP6, CDC42, ERCC4, TRAPPC4, EBP, SGPP1, ATP7A, ZC3H8, RUNX1, BRIP1, SCGB3A1, PROK2, LTBP1, COLEC11, PPP1CB, POMT2, KIF5C, LCK, OPCML, B3GAT3, MMP14, ARHGEF2, SREBF1, SERPINH1, LRRC8A, RFWD3, DYNC1H1, BDNF, MYF5, ZNHIT3, SCO2, DCC, MTHFR, ZNF141, POMGNT1, TASP1, MAP4K4, TFRC, YWHAG, CNOT8, ZMPSTE24, PCK2, SLC35C1, SERPINF1, CD79A, ATP1B1, APLN, CACNA1D, ALPL, KIFC1, ZBTB17, APH1A, CD3G, USP9X, GSK3A, LIMA1, FHL1, NBEAL2, ROM1, TRAF6, MITF, KEL, OAZ3, STAG1, YTHDF1, EXTL3, TP53, PTGS1, FOS, BAP1, EPM2A, MPL, PECR, CACNA1A, BMPR2, CD36, DDX27, CD4, RAPGEF1, PLEKHG2, FOXP3, LGALS9, KPNA3, NGLY1, HLA-DPB1, COASY, GPR65, NEK2, PIGY, PRKCZ, SLC23A1, WDR35, CD14, RGN, FLII, AUH, TNFSF10, LEP, PRMT2, IFIT1, BTG2, SLPI, MYC, ZDHHC9, TLR3, FANCC, NIN, AMT, SLC43A1, RERE, IL6, ATP6V0B, RRAS, CASP3, MYL2, PRDM15, CRIM1, IAPP, RHOA, PDE3A, TRAF1, STIM1, RALA, TGFB3, DIP2B, TAL1, HLA-DQB1, GZMA, TPD52, RIN1, PRKACG, MKS1, RASSF2, CDC20, SLC2A1, ACACA, PSMD10, ID2, TNKS, ONECUT2, ARHGAP5, IL1B, SMAD1, LY86, TNF, NPM1, NDUFB10, SMR3A, STX17, P4HB, HLA-G, ACSL4, TUBB6, APP, PIK3CA, KCNK4, MYH11, GRIPAP1, PSMB7, PRPSAP1, OCRL, PRKCE, BLMH, TXK, F11R, LIN7B, CCL2, PTPN11, CAV1, OSGEP, PKNOX1, MRPL18, METTL3, PSMD6, GATM, PTEN, VPS13B, PYGO2, EPHA4, PORCN, AURKA, TOP2A, SEMA3E, RELA, ARHGAP23, HYLS1, NRAS, SNAP25, PRKDC, NPR2, RPS6KA3, ALS2, TYRO3, SYT7, RBPJ, TCF4, FANCF, FKBP14, SMAD4, TACR3, CRLF3, USH1G, WNT11, MAX, S100A14, TREM2, RAD21, CCL8, BGLAP, SGPL1, RNASEL, ARID1A, GSK3B, SIM1, IMP3, IREB2, OR51E2, OTX2, ATP2B3, ATP6V1A, SLC5A5, NUP188, MAP4K3, DDIT4, PSMA3, ACVR1, NOS3, ITSN1, PGM2L1, MYB, ARX, UNC45A, NTRK1, WDR26, TICAM2, TBX3, NFKB2, PLCB3, MCOLN3, ICAM1, TERT, KIAA0586, ARL13B, TLR4, ITGB3, PPCS, PRMT7, TUBG2, TAF6, MAP2K1, CPNE6, WDR5B, PTPN22, NAGS, TCP11L1, ABCC1, PHB1, SMARCC2, FANCA, SYMPK, KIF5A, PF4, PSEN1, WNT6, MED12, BCR, IL10, MPND, SLA2, TESC, HCRT, MMP1, KIF3B, NUP107, PPM1A, RAN, BFSP2, ATF4, BNIP2, LGALS3, PRLR, RNASE2, EVC2, ASH1L, NEK9, LIF, ARNT, BAX, PLAGL1, RAB5A, ACD, LAMB2, GBE1, SLC25A12, STK4, EHD2, IDH3B, RPS27, MAGEL2, P2RY12, RRM2B, SREBF2, GNA15, AP4B1, PSMC1, SH2B1, MRPS22, HBA2, MAPK7, SFTPD, TMEM67, CXCL11, HAO2, TRPC6, CCL3, PTAFR, ANKRD11, CCL19, EXOC7, RPS3, SOD1, EIF4G1, TCF3

Column: 12920_2022_1306_MOESM3_ESM.xlsx-GO_gene_sets_used_in_the_GSEA-Unnamed_166
Caption: Additional file 3. GO and KEGG gene sets used in the GSEA
Genes (789): ITGB1BP1, PEX10, RGS4, TOPORS, PLAG1, UBE2T, GTF2IRD1, ARID5B, CAV1, ARFIP1, TAF1B, INPP4A, CLEC4A, BECN1, NCKIPSD, VAV1, FBN1, ACAD9, DENR, MFN1, SH3GLB1, FBXW7, CCL13, GABRB3, GPR55, CDKN1B, GATA4, ARAF, ADAMTS1, SLC29A3, HADHB, SLC35A2, PGAM2, HCCS, TSPYL5, PROS1, HLA-DRB5, HPRT1, SLC26A2, SEMA3B, RTN4IP1, TNFSF4, SRP54, SMARCC1, EP300, MAP3K7, SCNN1G, XAB2, MID2, STOX1, GOPC, PIGN, CRBN, TGIF2, ZFYVE26, KIT, ITIH4, POU2F2, ATP2B4, LHX1, GSK3B, SASS6, KCNH2, TICAM2, AGTRAP, SCNN1D, STAG2, SOX6, MADD, RAC2, PFN3, UQCRFS1, DGKD, ALG13, PRKAR1A, PLOD3, ZNF408, RPL18, EIF2AK4, ACAD8, MRPS12, RAB8A, AIG1, TOP3A, EGLN1, DCTN4, MMP9, FGB, RAB11FIP3, PROC, CRELD1, FLNA, PA2G4, ATN1, MASTL, SLC12A6, MAPK3, CHMP5, POLR3A, MYO7A, ITSN2, PLAA, NKX3-1, SFTPD, HSPA8, RPL35, MYO1E, SMARCC2, BRIP1, KCNJ2, BRWD3, ACD, HFE, B4GALT3, TGFBR2, DLG3, TWIST1, BAZ1B, SMCHD1, HCFC2, ATF4, CACNA2D2, USP9X, LMAN2L, CASP2, CASP8, VPS35, RAB8B, HEMGN, CPEB4, MTIF2, GNAO1, PAK1, NOG, TBX6, PCM1, SGPL1, PDK2, ROCK2, CCR2, HSPA4, TRAF2, TBX3, CCL19, YIPF2, MAP2K4, HPS4, IFT172, SORL1, ALDH8A1, FOS, USP9Y, RIPK2, TK2, C1R, AZGP1, UBE2N, SMO, FH, INS, MTM1, PTPRC, CTLA4, RERE, ROCK1, HMGB2, PTCH2, CD1D, IGHMBP2, CD244, TNFSF9, PLCL1, ADARB1, STUB1, MORC2, TMTC3, PSMC2, TNFAIP3, PCDHB2, KISS1R, CHST12, XPC, CAMK2B, LTK, GOLPH3, WDR35, PHOX2B, COPS4, WDR19, RPS28, SDHB, TLR4, KIAA0319L, KLF4, ATP6V1G2, BMP2, CALR, IDH3A, RHOT1, BCL6, SIM1, OR5K4, SEH1L, PTGS2, TRPV6, PDGFC, STXBP3, SMARCB1, ZGPAT, RAD51C, TRMT1, AVP, MC1R, COLEC11, GCDH, ID3, LUC7L, ITGA3, PSMB3, NPPA, RORC, KCNK3, HIBCH, RBPJ, RAB14, SCO2, MBTPS2, ATP1B1, PDK3, TSPAN6, VNN1, P2RX3, TIMP2, SPRY4, BCL11B, RUNX1, CPAP, IRS1, CEL, PIK3R3, CD3E, BMAL1, TRHR, P4HB, ABHD6, CDC25C, PIGK, BBS1, MYH10, PLXNA2, ACTA2, GABRA5, SNAP25, PLA2G4D, TRPV2, CDA, MSH3, TNR, MAD1L1, GMIP, USP53, STIM1, AP4B1, PTN, OR6C6, LEPR, BAX, MRPL45, TEAD2, CALB1, OXSR1, ARNT, STX1A, AP4E1, CDK5, TCIRG1, ALG9, NCK2, NSD1, PTGER4, ABCB11, CD86, MAPK1, ASXL2, HCN4, SLC39A13, PIK3CA, GAD1, HGF, FHL1, MITF, PNKD, TACR3, LGALS12, TNFRSF1A, CACNA1B, PLEKHA5, GRN, GALNS, RHOA, SYAP1, HMGA1, COL1A1, PAWR, PNPT1, HHEX, KRTAP13-3, HNF4A, FOXH1, LYST, DET1, LRRC8A, FEZ1, AKAP9, PSMA4, SERPINB9, DDX41, IL33, CCL5, APC, ZNF592, CUL5, RHOB, FANCB, TRIM62, CUL7, IL1RN, TCF20, TAF3, CACNA1D, AQP3, PLEK, RGS6, STIL, ARX, PACSIN1, CCT6A, STAC, ARHGDIA, PURA, KIF27, MED12, MMP25, RDX, RAPSN, ALS2, NR2F2, UBE3A, RPN2, TP53INP1, ISCA1, PPM1B, MYL2, TAF13, SLC11A2, NKAP, SLC25A24, MRPS9, HSPA2, POLR2D, METTL3, RPS7, EIF2AK3, SMURF1, CCL20, KCNMB1, KPNA4, SLC35D1, SMPD3, CD9, RAI1, ATG3, RGS3, POLR2G, PDCD2, CDC50A, SFPQ, CD19, LTBP4, PDHX, TCF7L2, USH2A, HTRA2, FGF23, RAD23A, POMGNT1, LIG4, STAG1, TRIM21, GPC3, AHSG, SH3GL1, RREB1, KDR, KRT9, TERT, RYR1, CLCN5, HIP1R, BMP7, TMEM33, UBC, IL17D, CTSF, NTN1, STEEP1, PDE6D, THRAP3, FOXP1, TRPC6, CDH23, PRMT7, SRF, ATAD1, KCND3, AFG3L2, TRAF6, IL18, NDUFA8, MAPK13, TTC8, KIF25, YES1, TRAF3, CYB5A, NUMB, MAN2B1, SLC25A12, SPP1, MYLK, HMGA2, MTF1, SULT1E1, TAF7, TNF, MECP2, MRPL15, RIPK4, SCNN1B, FTSJ1, TAP1, PLA2G2A, APEX1, SLC1A2, TMEM70, ELAC2, CHEK2, LTBP3, DMXL2, SOX4, GMPPB, HSPB1, KRAS, EDA, SON, IVNS1ABP, ATXN3, ZNF462, BCL2, GATAD2B, LYAR, MNDA, LZTFL1, TAS2R3, OR4C15, TMOD1, PSME1, CD46, BBS9, IFITM5, PTPRR, FBXW11, SRC, SBDS, FAM20C, YWHAG, ARRB1, PRKDC, PIK3C2A, ADK, NR1H4, EIF2AK2, GPAM, NTSR1, SLC30A10, PRPSAP2, PPP1CA, MAPKAPK2, TFDP1, ST3GAL3, XRCC1, PEF1, NFATC1, TXNRD2, IRF1, ITGB2, VEGFA, BTG2, GTF2F1, PLS1, BMPR1A, ISYNA1, CENPF, NRP1, NHS, PCNA, IGLL1, IL4, PKIB, SEMG1, COQ5, TNNI2, AIP, TREM2, SUV39H1, GJA5, PTEN, SFRP1, KCNE1, MAK, LIMK1, BRAP, ZBTB16, RBM11, MAFB, JMJD1C, PLCG2, TRAK2, GNAI1, COQ2, NONO, HIF1A, PLA2G3, PER2, KCNN4, WNT7A, ABCG8, TRIM32, SNCA, LAMA2, RBM8A, SAMD9L, DACT1, CEBPE, CD36, SERPINA1, HCFC1, HERPUD1, B4GALT7, NRAS, PSMD11, SPIRE2, GRIA2, ATP1B2, THBS1, TLR5, SSR1, WFS1, DNAJB6, RELA, ABCC3, HAO1, MFN2, RAC1, INPP1, MAGEL2, LIMK2, PSMB8, RNF43, SLC6A11, PLCD1, LAPTM4B, SOCS1, CYP26C1, EHMT1, SLC11A1, MEFV, PPP2R3C, RPL23, ANK1, DCHS1, HMBS, SCNN1A, MUC5AC, PSMD10, CNOT3, HDLBP, FOXP3, STMN1, AKT1, ECHDC1, ITPR1, CASK, NUP107, CDT1, IPPK, SOD2, CRELD2, NODAL, ZNF41, LIN7A, PPP1CB, TMEM79, RPS24, KMO, ELN, NLGN3, ERGIC1, PRKCD, KLHL15, LOXL3, NEFL, HBB, DYNC1H1, CD177, TBCD, ING3, DVL1, WT1, TUBG1, PSMD13, CXCL5, OPRD1, PLEKHA1, QRSL1, PPFIA1, HSF1, KIF5B, RAB6B, DGCR6, TMEM38B, KLF10, CCBE1, AJAP1, DAP3, SRI, MAD2L1, LMNB2, SPTBN1, GRIN2A, TBL1XR1, RPS20, BTK, MBD3, CYP27B1, MYOG, POGZ, PGAM4, ABCB4, CUL3, AHR, BRCA2, ZFP36L2, ANAPC5, SMARCD1, SLC22A13, TMEM106B, SMAD3, DMPK, IFNG, ADA, CDC42, SPHK1, PF4, CCL21, TGFB3, GDF15, SERPINF1, IREB2, LDHC, HK3, RCC2, PLA2G10, KIF1B, PIK3CD, RPA1, CD44, MBTPS1, WNT16, NOTCH1, PTK6, KLK7, LIF, GSTP1, TYROBP, MEIS2, TGFB1, NIN, PTPRK, IL12A, PIGV, MYO1D, VAMP2, ATXN1, TRIM5, RNF6, OPA1, PPP2R1A, PEX6, VPS33A, CD247, PMS1, SCYL1, MCFD2, TP53, FRMPD4, SDHA, DMAP1, DNAI2, COX8A, MYC, NR2E1, USP8, G3BP2, NPTN, ITGB7, RPL41, ZIC2, RALB, KCNMA1, AIFM1, DENND1A, SRCAP, PSMC1, MAP2K1, NAPA, ZFYVE16, CLIP1, ORM2, COG4, SLC15A2, USP5, XYLT1, RFWD3, TRIP11, MCOLN1, SERPINH1, CXCL10, RNF113A, WDFY3, NFE2L2, MPG, KIF14, DCLRE1C, HIP1, IL10, BNC1, TERF2, KCNK6, PFKL, KCNK9, DNAI1, KIF23, JAM3, SPIRE1, ZNF85, RNASE3, GSTZ1, ITGB4, SET, MAPT, CIC, PRPF8, MEP1B, CEP192, RSPO2, LGALS13, ACTN4, SLC2A5, RAB3D, SPAST, DIP2B, PIGR, HSD17B4, TCP1, OR1F1, CLDN1, EFNB1, SPTA1, TGFBR3, C4A, CAMK2G, IGFBP5, STK11, ISLR2, TPR, BRSK2, MTMR14, IGF1

Column: 12920_2022_1306_MOESM3_ESM.xlsx-GO_gene_sets_used_in_the_GSEA-Unnamed_167
Caption: Additional file 3. GO and KEGG gene sets used in the GSEA
Genes (774): ZNF124, CST3, TPH1, RAF1, FANCF, CCL21, XPR1, FADS6, RAI1, HLA-E, COLEC11, MYCN, PRSS12, OPA1, PORCN, LARP7, MAPRE2, SLC30A10, PROS1, TRAF3, ATP6V1G1, PSME2, HIF1AN, UQCRH, WAC, PLA2G4A, BIN1, PEPD, COL1A2, MYO7B, WAS, PDE6D, STK11, DDX3X, PAK2, MAPKAPK5, MFN2, PRNP, BCL10, CDH2, AP4B1, P4HB, GALNT14, SERINC1, NCOA1, MYH11, SCYL1, ALMS1, SBDS, FAM20C, IGLL1, TWIST1, FSCN3, ARRB2, DYRK1A, MAPK8IP1, PML, XYLT1, TARBP1, MEIS2, PITX1, TLR3, MAX, RBM10, TXNRD2, LIF, ACVR1, CYP26B1, TP53INP1, SCNN1G, TNC, POLG, HP, EDEM1, TRHR, DERL3, RHOC, NMB, MRPL17, PLCG1, PTGFR, GBF1, GTF2H1, NEK1, SMAD3, FRAS1, XRCC2, FANCC, NDFIP1, MRPL43, HSF1, CD36, RAC1, KCNJ8, SNCA, HK1, AKR1C3, CAMK2B, SLC16A2, CLEC7A, FOXB1, SPTBN2, PRMT6, SH3GL2, ABCB11, MAP1B, SERPINE2, KRTAP23-1, ERCC6, WFS1, LEP, PSME1, RIPK1, PIGY, AEBP1, RPS6KB1, RAB6B, ITGB3, SLC7A10, PSMD6, RPS27A, SLC25A1, ZP3, SMO, SLC39A13, RAB3GAP1, TNFRSF4, TTC8, STRN4, RRAS, TAOK2, THOC2, PIP5K1C, NOX1, MOV10, PDIA3, EIF4ENIF1, SLC9A7, UNC13A, PACS2, TRPV2, ANAPC7, RAPGEFL1, FLI1, CAMK1, PDK3, SDHB, CYCS, CDYL, DACT1, SNX25, GCDH, PIK3CD, PSMC3, PDK4, HMGN3, FBN1, HPGD, NTSR1, CALR, ZBTB7B, PTPN2, DDX11, ATP6V1A, TBX3, HIP1, CNGB1, KEAP1, UCP2, GFI1B, IRS2, ATM, SRF, SYT12, BYSL, AURKA, PTK2, PNKP, NF1, ATG5, NTN1, DEPDC5, UBASH3A, KIT, KREMEN1, PEX26, ATP6V0A1, CCNT1, OVOL2, IKBKG, TMEM38B, APCS, RNASEH2A, RPL36A, TMEM106B, PTK7, NIN, DDIT4, DNAJA3, PRKAR2B, PPP3CA, HLA-G, PELI2, PARD3, NPPC, NKX3-1, ATR, RPL23, ATAD1, NEDD4L, ARF6, RPE, MAP3K1, GNPAT, WNT7B, POLR1C, PTN, SYK, MBD3, SIRT6, MSH2, MAP3K4, HSPA8, RPL15, ELOVL5, WARS2, HFM1, IL12RB1, CD96, PRKAR1A, STAT3, PTPRC, TNNI3, ARHGAP4, SOD1, BBS4, PCDHB14, IREB2, FANCL, CD28, PTPN22, MYB, CBL, TRPM2, ACTL6A, GPR15, MAP2K2, GNAI2, PRDM1, YARS2, ARL2, RAD1, PTPN11, NSUN5, FBXO11, CACNA1H, AQP9, SLC24A3, DYNLRB2, BMP2, ETFB, CYFIP2, MCCC2, BDKRB1, SULT1A3, HM13, BSND, UACA, INSR, ZDHHC21, GEMIN4, DBT, RDH5, CASP3, MGST2, TULP3, AFAP1L2, SCN9A, CTCF, ATP1B3, RAPSN, KIF3B, UBE2Q1, WDR26, FGFR3, GALNT10, PLAA, HBA1, SUPT3H, CDK5RAP2, KRT6A, COL6A2, MRPS6, CPNE5, ERCC8, PIAS4, ATG3, TNFAIP1, RIN2, PLN, MUC6, MRPL24, PIK3R1, XRCC3, SOCS2, PRLR, VILL, NANS, RSRC1, PCSK6, HMOX1, ITPR2, POMP, HDHD2, FOXP3, GLI3, IFT80, PLXND1, RPS24, PADI1, ATG9A, PTPRS, VCP, NSUN3, ABCG8, C1S, PTOV1, FOSL1, C8G, MORC2, SMAD4, MSH4, MPST, CAD, MVP, TGFBR2, RECK, ABCD1, MAN2B1, PADI4, MAK, ITCH, ATP2A2, MMP14, MAPK3, DVL1, TMEM127, KLKB1, GLRA1, NEK9, TOR1A, DHDDS, SAR1B, CYB5A, SOAT1, KCNMA1, PDZD11, AKTIP, MAPK1, KPNB1, MMP2, LTA, DHX34, KPNA5, IRF4, ANTXR1, MR1, GABRA5, BCL11B, UCHL5, ATP2B1, INPP5A, PNPT1, PRRT2, GAL, P2RX4, TRAF5, UTRN, COQ3, PRKAR1B, HMX1, TMCO1, CDC42, ITGB8, SLC25A12, HES5, HCN1, SURF1, HSD17B7, CCL14, FLNB, PPT1, STXBP1, CD164, S100A8, SMCHD1, NUP107, ACTG1, SMURF1, GNB5, CBS, SIGIRR, RAN, GUCY1A2, SORD, TNFAIP3, ECEL1, ELN, CDC73, PLS1, CDC27, ITPKA, SMARCE1, SELE, CDH26, CD81, STYXL1, PCK2, ERGIC3, NEUROD2, BCR, BAX, APLN, GUSB, SGPL1, UQCRB, ZFAND6, PEA15, HLA-DPA1, AXIN2, SPOP, SHMT1, ELAC1, TTK, MRPL22, PAFAH1B1, STXBP3, CACNB3, FADD, PACS1, SPTAN1, KIFC1, EIF2AK3, POLR2F, APP, FOS, FAS, AMOTL2, APBA2, PDGFRB, RPL5, SPIRE1, SCARB1, ERCC3, PPM1F, CAMK2D, PSMD12, RYR1, PLK1, PNKD, MAPK8, NDE1, HSP90AA1, VPS13B, PPP1R9B, HELZ, USP9X, RCBTB1, RAD51, SMARCC1, WTAP, EMG1, DNAJB11, SEMA6D, RORA, CFL2, CALCR, SHANK3, STK3, PSMC2, RERE, APCDD1, SREBF1, BMP6, BMAL1, KCNN4, MYH9, PTEN, AIFM1, TLR2, IRS1, GPR15LG, RPS6KA3, GJB1, SMARCB1, TBL1XR1, LBP, PSMB4, HAVCR2, ACTN2, BCL2L1, SOX10, SH3KBP1, HIPK2, COL8A2, DNAJC10, HNF4A, TMOD1, NSF, CLIC2, CANT1, BUB3, CD4, OSGEP, FIP1L1, MTMR8, TGFB1, IRGM, CD40, CAPN1, MEGF8, C4BPA, TGFB1I1, SIX3, LYZ, C1QBP, INPP5B, USH1G, NDST1, PSAP, FTSJ1, YIF1B, PIAS1, BAIAP3, UBE2B, AGPAT2, CLDN18, CUL7, GOSR2, MKS1, ATP2B4, PSMF1, PRKAG2, ARHGDIB, VAMP2, RAD21, NR1H4, TAF1, ACVR1B, KIF21A, ODAD4, STAG2, HSPB3, RP1L1, SEMA5B, PCBP4, PIGN, SFRP2, RFWD3, SPRED3, BRCA2, ZAP70, MDK, GPC4, CLDN5, NOTCH1, SIL1, KLC2, ARSA, KCNJ2, ADAMTS10, RNASE4, TAS2R4, CXCL12, XRN1, CITED2, CXCL10, SLC4A1, TASP1, MPL, SNX17, LZTR1, IL10, PRICKLE1, TAF1A, NPHP1, MIPEP, PDXP, NOTCH2, MEF2C, GLDN, CYBA, SOX18, PPP1R12A, AGRN, COQ9, SLC8A2, UBA52, HSPA5, RBX1, PSMA5, RGS4, SLC3A2, FXR1, ITPR1, IGFBP1, XRCC5, TF, GDF3, CREBBP, SLC5A6, RPA2, B4GALT2, ILK, IL2RG, TSC1, PRSS8, SLC6A2, TBXA2R, NUBPL, UBE2T, RNF113A, ACSBG2, MTAP, KEL, BRCA1, BMPR2, XPA, AKT1, RPL35A, LEPR, MED12, RASA2, TFDP2, TFEB, FOXRED1, MAP2K1, BAZ1B, TIFAB, ATP6V1B1, FOXC1, CDH23, CDC42SE1, ENG, RRAS2, ADNP, SLC6A12, PPARA, SGCB, PI3, TTR, SEMA3B, UROS, C1R, DYSF, TNFRSF13B, CCL8, HTRA2, IL18, GSTO1, PLA2G4C, LRP1, LMBR1, SCN5A, HSD17B4, RNF6, MAD2L2, PLOD1, FADS1, NDUFA9, HMGCL, CARD11, EPDR1, RNF125, PEX13, RFXAP, TXNDC2, OPRK1, UBE2W, MPV17, BBS1, TNR, TRIB3, AP3B1, CEP57, PKN2, PRKRA, GALNT4, TPR, S100A2, CP, LEMD3, SEMA4A, TRIO, DES, PIP, PKHD1, DNMT3A, RND1, GTF2IRD1, SLC30A5, SHH, OR2C1, HYAL2, ITGB5, UBE2D1, SDC1, CHRNA9, LFNG, PPM1G, CCDC28B, STX1A, IDH1, TARBP2, TAF4B, ISL1, IL4R, TP53, NRG1, SMPD3, TSPO, MAF, ANKRD11, EBF3, FLII, ARMCX3, ATRX, CYP19A1, RAP2C, PIK3CA, CAMLG, MUC1, DDC, TERT, EP400, FANCE, FBLN5, OR4A15, PPP2R1A, TLR9, MYOG, MVK, SMOC1, NPPA, EXT2, LAPTM4B, SAMD7, PHYH, NAP1L1, CBX2, PPP2CA, HSD11B1, RPL10, NDUFB11, TRPC1, PAWR, SCNN1B, CAV1, CD79B, GAN, PGM3, ACE2, DONSON, CUL4A, ENPP1, PFKL, MYOCD, DENND1A, ZFYVE16, TNFRSF1A, WDR1, GANAB, PCBP2, JAK2

Column: 12920_2022_1306_MOESM3_ESM.xlsx-GO_gene_sets_used_in_the_GSEA-Unnamed_168
Caption: Additional file 3. GO and KEGG gene sets used in the GSEA
Genes (777): PSME2, SLC25A19, HLA-B, KIF23, RPL14, TSEN34, TRPC4, TNPO1, KCNAB2, SETD1A, AGPS, CD34, SMO, PTS, TRIM54, APP, GLI3, ARMC9, AXIN2, CNOT7, FOXH1, RNF40, CD28, GNAQ, RAB33B, RFPL1, SPA17, ARHGAP22, GNAO1, AP4E1, NME4, CCL16, MAP2K2, FLNA, RGL2, BBS2, TRPM7, MTMR2, SBDS, GNAL, UBE2T, SIX3, KRT1, NFE2L2, SERPINA4, ASXL2, PLN, ADARB1, OAZ1, STIM1, MAD2L2, SNCA, HRAS, TRAF6, ADAM17, LY9, NPHP1, FBXW11, DVL1, TTBK2, LGMN, TRIO, SOX15, MACF1, PDGFRB, MSH3, AGRN, WWOX, TMF1, TFB2M, KIAA0753, RFT1, PPARD, TLR4, ABCC6, MAGEL2, DYNLRB1, IL21, MUC2, TRERF1, CTCF, METTL3, B3GALT4, STX1A, CCL19, L3MBTL3, SEMA3G, SDCBP, ZBTB35, UMPS, CBFB, ARHGEF2, TTC7A, SOD1, MMACHC, RPL6, TK2, EFEMP2, RAPGEF6, ATP6AP1, CXCL11, SOCS2, SKI, SERPINF1, SLC12A5, PSMB9, HPS1, POU4F1, SMAD4, RASD1, TUBA1A, TBC1D23, HLA-G, UNC93B1, HEXA, ITGAM, TJP2, TAP1, TRPV3, GRN, MGST3, STARD7, HSPA1A, HPS4, KCNK9, PTPRZ1, SGCG, ABCC9, SDHC, ASAH1, COL12A1, STYX, PRDX1, PDK1, KIF5B, CTLA4, CASK, PSMF1, PSEN1, MVP, MAPK8IP3, LGALS1, XRCC5, PCBD1, PRTN3, PTEN, PLP1, GTF2E2, TSR1, PKD2, TPMT, ST3GAL3, OPA1, NDUFA10, SH3PXD2B, SMARCD1, TGFB1, PTGR3, TRHR, HMGCR, FZD2, RCC2, MEF2C, RCBTB1, CNKSR2, LIMK2, ITPR3, CD244, PTBP1, RNF121, MYL1, RUVBL1, S100A9, ETFB, MAN1A1, SOS1, B4GALT1, TACR3, EEF2K, PREX1, PLS3, PRG2, ISLR2, TFR2, NUP133, AKR7A2, ARHGDIA, ADAR, SPG21, PELI1, CCDC22, INPPL1, ITPKB, MAS1, GRPEL1, TSLP, TMSB4X, RAF1, PHF14, SELP, CCNH, KLRC2, NCK1, ACAT1, STAMBP, ANK1, LRP5, CAMP, MECP2, EZH2, BMPR1A, LAP3, PER2, ISL1, BGN, IDUA, USP27X, SRC, NUP107, SUCLA2, RPS19, PGM3, IRF7, SNPH, MRPS5, ABCB4, OR56B1, PGAM1, MAP2K1, BCR, LMNA, RAI1, HLA-DQB1, PAK3, MKNK1, DISC1, ATP6V1A, TP53, PRKACG, SERPINE1, IL6, GPR18, NFKB2, BTK, SLC18A1, FGF9, BNIP3, NIPA1, CDC42, JAK2, RAB8B, SRA1, PLCG2, PLA2G6, LTBR, CALR, TBC1D5, IL10RA, BIN1, EHHADH, SHMT2, MYD88, ATP2B3, PYGM, HDAC4, SDHD, STAT3, DHX16, RUNX1, NAGLU, CPT1C, REST, SMG7, PIK3C2A, IGF1, P2RX3, HYLS1, AMACR, HPR, USP3, ARL3, ERCC5, AP3D1, SERTAD1, NDUFS3, ABCC10, TCOF1, PSMD13, SHH, SNRPB, TERF1, KCNJ10, MCM2, STIL, RPL23, RPL18, HLA-F, TSPAN14, LXN, NAPB, SLC25A42, NONO, PTGIR, CD33, VDAC3, REN, AGXT, FASLG, TCF7L2, NPPC, CEP57, JUP, ATM, HMGB1, RIN3, PAK1, LTBP4, SERPINA7, RAC1, PPP3CB, TSPAN7, RPS6KB2, PSRC1, ARX, MYOT, MAPK1, SYTL2, GGPS1, CTR9, PIGO, SFRP1, ATP7A, NFKB1, UBB, P2RX5, ZBTB16, ATAD1, ARHGDIG, LRRTM3, PROKR2, SSH3, FCGR2A, TNNT2, SOCS1, UBL5, RARB, VPS16, PKHD1, GTF2I, TAS2R16, RAB18, HNF4A, RHOA, PPP2R1A, ERRFI1, MMP3, RHOC, QRSL1, CDC7, AHDC1, LIMK1, LPIN2, RIPK1, MLX, PCF11, CCBE1, NSUN2, LYN, MAPK3, ST14, CDC14B, PEPD, GCC2, REPS1, ORMDL3, UVRAG, ATXN3, UCHL1, SLAMF1, NEDD4, KCNMB1, TGFBR2, MCM3AP, CLCN5, ELMO2, OCRL, HSP90AA1, TMEM127, MYOCD, MSH5, H6PD, CSPP1, THBS1, FANCB, EDN1, PDE6A, OXTR, HSP90AB1, RERE, LAT2, NOTCH2, DPM2, DNAJC11, PSAP, LRIG2, IL15, RYR1, BACH2, CHN1, DYRK3, SLC24A1, TGFB3, PHB1, SCNN1D, GPR143, NCR1, TRMT1, GORASP1, SVIL, DUSP11, PRKAR1B, DRD3, COG6, RIT1, PDCD5, BDKRB2, TGFBR1, KCTD5, TUBGCP6, CRELD1, CFLAR, ELN, TRPV1, ATP6V1E1, GPHRA, RUNX2, RAB11A, PSMC3, ATR, NGLY1, MEGF10, PRPF31, DIAPH3, COL6A2, L1CAM, LRP6, ETV6, TRAIP, MAPRE2, JUN, OR10W1, ATG5, ABCC3, EMD, ABCA5, CD38, TMCO1, SPOP, HK2, EIF2AK4, ACSL4, INPP5B, KCNJ2, RBM10, LCMT1, ELOVL3, ODC1, POLR2A, SLC35A3, MPO, BGLAP, NPY2R, SMARCD3, FBXO38, VPS18, NUP153, TWIST1, FOXC1, SRGN, PACS1, MKS1, NCF4, SLC18A2, HSPA8, GUCY2F, GTF2IRD1, SYNJ1, NUF2, TOP1, XPO5, RPS26, HSF1, SORL1, PARP14, YWHAE, NCOA1, MAX, GPRASP3, TMEM38B, SOX18, NPR1, NEK9, NUP93, CPNE6, GDF3, TLR2, LRRC40, ROBO3, B3GALNT2, TRPV4, PRKX, CASP2, NEB, POLE, JAG2, OLR1, C4BPB, TCP1, NOBOX, SLC6A13, DERL1, PIGT, PKP1, NIN, PLEKHA1, ASPH, SPTB, PITPNM2, DGKE, FUS, GAB2, NUP155, OR11H12, SBK1, KRTAP19-6, SDHA, MID1, MAP3K5, SLC2A4RG, COX4I1, INSR, SLC35A2, MYBL2, DNAJA1, PRKAR2A, HPX, FN3KRP, TYROBP, F8A1, DYNC1H1, WDR77, PDPK1, GPR179, ELL3, GALNT3, PITX2, MSH2, RPS24, INSC, IRF5, SHOX2, KALRN, AHCY, USP6NL, LEP, TBX3, PTPN6, DLST, TRAF3, IFT57, FOXP3, PTPN11, ACOX1, SCN5A, SEMA4G, P2RX7, ARF6, MIF, ESPN, CD63, IL1RAPL1, FANCG, PIK3CA, TNXB, TNFSF4, NDOR1, HLA-DPA1, SLC6A4, EXOSC2, VCP, DLD, ESR2, MAK, TP53BP2, TNFRSF1B, IGFBP2, DAG1, CXCL10, GALT, SDC1, RAD21, NCF1, TRAF5, DDC, IL1B, NTRK1, KIF25, PLCB2, MEIS1, RAB5A, SOCS5, USP9X, SSH2, CLPB, RANBP2, TNNI3, ULK1, TNFSF18, PADI6, NEDD9, COG1, COL1A1, STK4, HESX1, TNF, WNT10B, CUL7, PCDHB13, DGAT1, BIRC2, KLHL5, TRIM36, SIGLEC5, ASAH2, RNASE6, KCNQ1, TMEM108, IDH2, LEF1, TRIM44, ITGAV, LEMD3, TOMM7, POMGNT1, CENPM, HIBCH, GALC, PIGC, B3GALT1, FTSJ1, CERKL, GAN, CHST3, CXCL12, POLR2G, SLC4A2, TP53RK, CDK5RAP2, NODAL, ANXA3, CDK5R1, C1QTNF8, GAL, FBXW7, PTK2, ARL6IP6, SORBS2, PRKACA, CDC25C, CYP4F11, TBX15, CAT, SMARCC2, OPRL1, NFKBIZ, AVPI1, RYR2, STAT6, BST1, S100P, PKNOX1, PPP2R2A, ZNF592, SH3GLB1, GYG1, RBKS, RPA3, UNG, RPLP0, TERT, CHD7, SLC2A9, RFWD3, IKBKG, CACNA1A, POU3F4, POLR3D, TRPV5, PLEKHB1, MTHFD2L, TRH, DYRK1A, ZNF219, VDR, DHX29, VPS13B, DYNC2LI1, VAMP2, FBXO30, RAP1A, PSMA6, DNAL4, PSMB5, MAP2K6, PFKFB2, SH3GL3, TTC8, RBPJ, SLMAP, NLE1, SUPT6H, ANPEP, KIAA1586, CPAP, ALG13, MAPT, IRGM, RB1, SQSTM1, PPP2CB, THRA, GPC4, SLC10A7, APC, AKT1S1, DTNBP1, TOR1A, AIFM1, CD40, KCTD7, RPL7, SCARB1, SLC2A3, FBXL19, CD81, HPS3, CTBP1, ENPP1, FGF23, SSH1, RELA, TBL1X, ERCC6, PSMC4, NDUFS2, MEN1, HCFC1, RNF138, PDK4, BAG5, AKR1C3, ATP7B, ZCCHC8, RAD52, TRIAP1, CYP26B1, WNT7A, TIAM1, HIRA, TCF20, KCNJ5, VSIG1, PHGDH, MED12, HYAL2, PLCE1, SYTL4

Column: 12920_2022_1306_MOESM3_ESM.xlsx-GO_gene_sets_used_in_the_GSEA-Unnamed_169
Caption: Additional file 3. GO and KEGG gene sets used in the GSEA
Genes (768): KCNN1, RHOF, CAMK2G, GPR137B, SOX4, PRPF8, ODC1, SLC6A6, SCNN1A, HDAC9, WNT11, GTF2IRD1, KIF13A, AP4E1, MAD2L1, PIN1, INSC, TNFRSF1A, PPP1R15B, MGAM, AQP2, TPM3, P2RX1, RFXANK, PPARG, PTS, GPSM3, UNG, DBF4B, HS6ST1, KGD4, TRPM4, DICER1, OXTR, SYK, CHMP5, SRR, SEMA5A, MTAP, RANBP1, FOXK2, PHLDB2, SKI, MPL, ATP6V0A2, FBXW11, FASLG, SMAD2, CNTN6, CD44, RIPK2, TLR2, PIK3CG, SLC25A23, GNAS, HSPA1A, SEC23B, ARF6, KLF5, TCF4, IL33, TCF7L2, TK2, MAP3K12, CNKSR2, UNC119, TRMT1, TESK1, ANKRD11, KIF24, HPGD, LPIN3, FBXW5, DEDD, PLAG1, RAPSN, ZAP70, CFLAR, SERPINF1, NOTCH2, DHDDS, PREPL, MAD1L1, SPINK2, RUNX3, NF1, RREB1, SOX18, KEL, LLGL2, EIF2AK3, ZDHHC9, LIMK1, MUC4, MAP3K15, RFWD3, OR9G9, PTPN5, FLAD1, HLA-DPA1, ANKH, RAP1B, TCOF1, IL1B, SKIL, GNE, CDKL5, TSC1, ABCC6, GPR137, CAV2, HSD17B4, PTPRS, LUC7L2, DPAGT1, PDE2A, B3GAT3, NPHP1, CCNT2, ATP8A2, SNAP25, PMCH, RHOT2, IFITM5, VAC14, THBS1, RAD9A, PSME1, ARID1A, SCARB2, TRAK1, TNFAIP3, DOCK7, FANCB, WRN, IL6, RERE, ITCH, EXOSC9, MMACHC, KISS1, GTF2I, RBM4, KLF4, ZNF335, GATA4, C1S, TP53, RNASEL, ZCCHC2, OPLAH, SFRP1, LBP, CKAP5, POR, TSC2, PSMD11, SMO, REN, CENPO, PIGO, NPR2, ZDHHC2, TAS2R10, SLC5A6, ALMS1, FRMPD4, PLCB1, LDLR, SETD1A, CCNA2, YWHAE, PAWR, SLC27A1, TBX20, HTRA1, LGALS3, B2M, BAG5, CHKB, RPS21, CCL19, ITPR3, MMP8, SYT17, SEMA3E, TMF1, USP9Y, TM7SF2, GPAA1, LDB3, PSMA7, RAB4A, GTF3C5, SEC24C, TM9SF4, KRTAP19-7, BIN1, ABCG8, TNC, DYRK1A, AMT, KLHL7, MAPK1, NDUFAB1, SELP, NBR1, SFRP2, TYROBP, PSAT1, ZMPSTE24, ITGAM, SESN2, BRF1, LIG4, BAZ2B, LHX1, CTBP1, AIFM1, COL7A1, PSMC5, RELN, PTBP1, OCRL, TERT, PRKACA, CDC50A, KEAP1, RPL7A, TOP3A, DMXL2, DDX6, KCNIP3, GMFB, TAP2, SH3BP2, CNOT6, OR4M1, NFKBIA, MBP, C12orf57, ENPP1, BMP2K, TINF2, PAX7, P2RX7, CCNB1, APTX, PPP1CA, RRAS2, TRPV4, UCK1, FANCF, ATR, AXIN1, RPL31, HSPA1B, SLC2A1, RAP2B, IRS1, SEMA5B, DLST, ARX, MYL2, MEN1, SMARCAD1, BBS1, SPTBN1, PSMC4, CALM2, JPH3, USP27X, PLN, GRIN1, NCOA1, BCL2, COG7, HESX1, RFC2, NOTCH4, MECP2, HDAC4, IL27RA, NID1, HLA-B, GDNF, L2HGDH, B3GALNT1, NEK1, ACP5, SERAC1, NUDT1, UCHL3, COL6A2, PNPLA2, SLC2A5, HPX, PTPN22, L3MBTL3, GNB1, SLC35A2, RPS28, PRF1, RPLP1, SMAD4, GDF15, ITGB1, C5, DSC3, GSTO1, SPAG16, FOXP3, TUBB2B, AMMECR1, RNF125, EPHA4, JRK, KCNMA1, MYC, ECE1, CPT2, SLC9A1, MYO1F, IDH3A, ABCD3, ZNF462, SLC1A4, CEACAM1, PPP1R1B, NDP, EDNRB, ME1, KCNJ14, LAMP1, ISCA1, NUCB2, ZP3, LAMA2, TRPM6, ATF4, UBE2O, ZNRF3, ELN, PICK1, ODF2, NUDT19, POLR2H, ACSL4, SHH, BECN1, IFT80, RBM4B, PDGFRB, RFT1, LRP5, BAD, CHD7, ALG9, MPV17, SNRPN, MMP9, SEMA4A, DCHS1, ADAR, TRIM67, MGP, STIM2, RAC2, EHMT1, GALT, CYP4V2, MTX1, TDP1, LGMN, STRN3, IMPG2, STEEP1, NPC1, SEMA6D, NONO, MYH7, CAV3, MIDN, OVOL2, ZNF445, TOMM22, BUB1, SCYL1, CPAP, DENND1A, CUBN, SRGN, HMGCS1, MME, GPC3, PRKAR2B, FANCD2, SCARF1, GTPBP3, P2RY12, OR52K1, DGUOK, CAV1, SMURF2, KCNAB1, MARCKS, JUP, FBXL15, SPTLC2, FTSJ1, MRPL41, HELLS, NDUFS7, KCNN3, PRMT7, LITAF, CASK, IL18, TUBG1, IRF5, ISL1, ACE2, AMIGO2, VEGFA, HBB, PIK3CD, PKN1, TSPAN33, SLC16A2, C1QC, S100A8, ATP6V1A, LSM2, DCTN4, TMCO1, JAK2, AURKA, GCDH, PER2, HCFC1, PAF1, ATP6AP1, NAV3, NTRK2, PTN, ITGA3, NTRK1, ROBO3, SCNN1B, KRAS, AP1S2, ABCA3, FUS, NEFL, SERPINB5, DNAJB1, SLC25A27, MAP2K3, BOK, CDH1, SLC11A1, FCGR2A, BDKRB1, BAZ1B, WDR4, TP53BP1, TBC1D7, SSH1, SFTPD, SNX17, F11R, HDAC10, ZNF133, MRPS14, HPS3, SLC2A4, LAMA3, ITGA4, PAK6, TRIP11, TMEM38B, THBS4, AKR1C3, GRAP2, KRT16, OPRM1, PDE6A, MAPK8, CLCN7, APC, IGFBP3, PML, ABCC2, ABCC3, HSPB1, TPM1, NUP37, PDK2, GUK1, CCND1, SLC7A1, PSMB6, BOLA3, TMTC4, TGFBR2, TNPO3, ABCD1, SNRK, PERP, CYBB, WWOX, GTF2H5, RYR1, FYCO1, G6PC3, PLD1, STARD8, UNC13D, RAD51C, DPP7, RET, SMAD1, ASAH1, HOMER2, AAAS, CYB5R4, BMP2, ITGA2B, RARG, SLC25A26, P2RX4, KIF22, VPS35, SHARPIN, PPM1F, DVL1, ATP2A2, HOMER3, ATP6V1B1, CFH, PLA2G6, STK24, PEX16, FOXE3, MCM3, PLEKHA4, IMMP2L, TRAK2, VAV1, PPP3CA, PEBP1, MEIS2, PALM, MBD5, RNF170, ABCD4, KDR, RORA, COL11A2, POU2AF1, GPR19, MSH3, SRMS, RHOA, PCDHB9, USP6NL, STX7, FCHSD2, RBM8A, PURA, DGKD, IDUA, SPTBN5, FRMD4A, DNAJA1, FLNB, TRIM36, TLK2, SLC27A4, SLC45A1, NSD1, MUC5B, TGFBR3, LZTFL1, FOXP1, ZNF207, CACNA1A, SLC18A2, CORO1B, HAGH, BCR, NAGA, NSFL1C, PTPN11, FSIP2, HLA-G, PROK2, KLHL22, PPM1D, ARRB1, PLOD1, SPTLC1, FOXH1, NIPBL, RANBP2, ADK, NOM1, EBF3, PRKAR2A, NOS3, ZNF568, CXCL10, SLC12A9, TBX3, CILP, PRKCG, PSMB10, WDR45, FBXW7, SERPINA1, TTC4, MDM2, ZFP36L1, TMEM126B, PFKFB3, CTDSP1, PKD1, SOD1, HMOX1, KRT18, C19orf12, ITGA7, LMNB1, SPRR1A, ZDHHC14, CD74, CTHRC1, MTMR1, TYMS, FARS2, NRAS, IRAK1, HSD17B6, BIRC6, UBA52, PINK1, MEFV, COQ3, BBS7, LYN, THRA, RHOB, PYCR1, LRP12, FBLN5, SAR1B, SCNN1G, UBC, MYCN, DYNLT1, PLCB3, PTDSS1, ADAM9, UMPS, WDR12, ERCC6, SESN1, PTPN6, SGTB, RPL5, MBTPS2, PQBP1, NFIX, RAB23, NTF3, CD96, PUS3, TAF1, PRKDC, SLC6A9, USP9X, SPSB2, PPIG, AHDC1, PRNP, CCDC40, TWIST1, PPARA, NGLY1, BLK, PCSK5, TMEM70, HK3, THOC1, BCAP31, ARID1B, BCL6, FANCC, OR6N2, POMGNT1, SRC, PDE6G, LRP8, SART3, MGAT2, COL4A3, ATP6V1E1, PEX1, VPS33A, EVC2, SART1, GOLPH3, SDHA, MYB, PDE4B, CPT1A, TSPAN7, SEC24D, ACTN2, TIMP1, NCF4, GOLPH3L, HUWE1, ACTL6B, L1CAM, SNRPB, DONSON, IFNG, SIM1, HIP1, PUS7, HMGB2, RARA, HRAS, ADAMTSL2, CDC42, TRPC5, PRKCA, ARL2, DAG1, BRAF, SCN1B, LMNA, VPS13B, LPL, P4HB, BSG, SUZ12, BUB1B, ATP6V0C, HDAC3, SLC25A1, TRAF6, TNNI3, TPR, SLC28A1, BRCA1, NF2, CCNL1, HES2, PEX14, OSGEP, ITPR1, MEF2A, ERRFI1, FGF9, WNT10A, SPP1
